Paper: PMC11792360
Source: Rummagene, which extracts columns of genes from supplementary tables. Genes are given as human symbols even where the study used another organism, and not in the table's order.

Column: 13287_2025_Article_4174.nxml-Table_1-Gene
Genes (44): AMBRA1, CTSB, ATG5, ATG9A, DRAM2, CTSS, ATG16L1, AKT1, BAK1, ATG9B, CASP8, BID, BCL2, EIF4G1, CTSD, ATG10, GAA, FAS, GABARAP, ATG4D, FADD, CLN3, ATG4A, ESR1, EIF2AK3, ATG3, CASP3, DAPK1, APP, DRAM1, ATG4C, BAD, CDKN2A, BAX, CXCR4, BECN1, CDKN1B, ATG7, ATG4B, BCL2L1, BNIP3, ATG16L2, ATG12, GABARAPL1

Column: 13287_2025_Article_4174.nxml-Table_1-Gene_1
Genes (45): TMEM74, RB1, HSP90AA1, GAPDH, HTT, B2M, SNCA, PTEN, PIK3CG, TP53, ACTB, HPRT1, SQSTM1, IGF1, ULK1, MAPK14, MTOR, PIK3C3, HDAC6, IFNG, ULK2, GABARAPL2, TNFSF10, MAP1LC3A, WIPI1, RPLP0, LAMP1, HDAC1, NPC1, MAP1LC3B, UVRAG, RPS6KB1, IRGM, TNF, RGS19, RAB24, INS, PRKAA1, HSPA8, MAPK8, NFKB1, HGS, TGFB1, PIK3R4, TGM2
